Paper: PMC9117268 (part 2 of 4)
Source: Rummagene, which extracts columns of genes from supplementary tables. Genes are given as human symbols even where the study used another organism, and not in the table's order.

Column: 41467_2022_30322_MOESM13_ESM.xlsx-Fig_S4e-Gene_names
Genes (2305): AAAS AAK1 AAMDC AAR2 AARS1 AASDHPPT AASS ABCB10 ABCB7 ABCC1 ABCD3 ABCE1 ABCF1 ABCF2 ABCF3 ABI1 ABLIM1 ABR ABRAXAS2 ACACA ACACB ACADSB ACAT1 ACBD3 ACIN1 ACLY ACOT7 ACOT8 ACOT9 ACSL3 ACTN4 ACTR1A ACTR2 ADAR ADD1 ADD3 ADNP ADRM1 ADSL AFDN AFG2B AFG3L2 AFTPH AGFG1 AGO2 AGPAT5 AGPS AGTPBP1 AHCTF1 AHCY AHCYL1 AHNAK AHNAK2 AHSA1 AIF1L AIFM1 AIMP1 AIMP2 AK4 AKAP1 AKAP11 AKAP12 AKAP8 AKAP8L AKT1 AKT2 ALDH18A1 ALDH1A2 ALDH1B1 ALDH1L2 ALDH3A2 ALDOA ALG1 ALG13 ALG5 ALG6 ALMS1 ALYREF AMER1 ANAPC1 ANAPC4 ANAPC5 ANAPC7 ANK2 ANK3 ANKFY1 ANKHD1 ANKLE2 ANKRD17 ANKRD26 ANKRD28 ANKRD44 ANKRD52 ANKS1A ANP32B AP1G1 AP1M1 AP2A1 AP2A2 AP2B1 AP2M1 AP2S1 AP3B1 AP3D1 AP3M1 AP3S1 AP4E1 APBB1 APC APPL1 AQR ARAF ARCN1 ARF4 ARF5 ARFGAP1 ARFGAP2 ARFGAP3 ARFGEF3 ARFIP1 ARGLU1 ARHGAP12 ARHGAP17 ARHGAP21 ARHGAP29 ARHGAP32 ARHGAP35 ARHGEF1 ARHGEF12 ARHGEF16 ARHGEF18 ARHGEF2 ARHGEF7 ARL1 ARL2 ARL3 ARPC2 ARPC3 ARPC4 ARPIN ASCC1 ASCC2 ASCC3 ASNS ASNSD1 ASS1 ATAD1 ATAD2 ATAD5 ATG2A ATG2B ATG3 ATG4C ATL2 ATM ATN1 ATP1A1 ATP1B3 ATP2A2 ATP2B1 ATP5F1A ATP5F1B ATP5F1C ATP5MG ATP5PO ATP6AP2 ATP6V1A ATP6V1B2 ATP6V1C1 ATP6V1H ATPAF2 ATRX ATXN10 ATXN2 ATXN2L AUP1 AURKB AUTS2 AVEN BABAM2 BAG2 BAG3 BAIAP2L1 BAZ1A BAZ1B BBS2 BBS7 BCAS3 BCCIP BCKDK BCLAF1 BCR BICC1 BICD2 BIRC2 BIRC6 BLTP3B BLVRA BMS1 BOLA2 BPNT1 BPTF BRAP BRCC3 BRIP1 BRIX1 BRPF1 BRWD1 BTAF1 BTF3 BUB1B BUB3 BYSL BZW1 C17orf75 C1QBP C1orf198 C2CD5 CABLES1 CACYBP CAD CALD1 CALM1 CALML5 CAMK1 CAMK2D CAMK4 CAMSAP1 CAMSAP2 CAND1 CANX CAP1 CAPN1 CAPN7 CAPRIN1 CAPZA1 CAPZA2 CAPZB CARD8 CARMIL1 CARS1 CBL CBS CBX3 CC2D1A CCAR2 CCDC102A CCDC124 CCDC22 CCDC25 CCDC43 CCDC47 CCDC50 CCDC6 CCDC66 CCDC85C CCNB1 CCNB2 CCNT1 CCP110 CCSER2 CCT2 CCT3 CCT4 CCT5 CCT6A CCT7 CCT8 CD2AP CDC123 CDC16 CDC20 CDC23 CDC25C CDC27 CDC37 CDC42BPA CDC45 CDC5L CDC7 CDCA7L CDIPT CDK1 CDK2 CDK5 CDK5RAP3 CDK6 CDK9 CDKAL1 CDKN2AIP CDR2L CDS2 CDV3 CEBPZ CENPM CENPV CEP131 CEP152 CEP170 CEP192 CEP43 CEP44 CEP55 CEP85 CEP97 CEPT1 CFAP20 CFAP36 CFAP97 CFL1 CHAMP1 CHCHD3 CHD1 CHD4 CHEK1 CHKA CHMP2B CHMP4B CHMP7 CHORDC1 CHUK CIAPIN1 CIP2A CKAP2 CKAP4 CKAP5 CKB CLASP1 CLIC1 CLINT1 CLIP1 CLK3 CLMN CLPB CLPTM1 CLPTM1L CLPX CLTC CLUH CMPK1 CNDP2 CNN2 CNN3 CNOT1 CNOT10 CNOT11 CNOT12 CNOT2 CNOT3 CNOT4 CNOT7 CNOT8 CNOT9 CNP COASY COG1 COG4 COG7 COIL COMMD2 COMMD3 COMMD4 COMMD8 COPA COPB1 COPB2 COPG1 COPG2 COPRS COPS2 COPS3 COPS4 COPS5 COPS6 COPZ1 COQ5 COQ8A CORO1B CORO1C COTL1 COX15 CPD CPEB4 CPNE1 CPNE3 CPNE8 CPPED1 CPSF2 CPSF3 CPSF7 CPVL CRACD CRK CRKL CRMP1 CRNKL1 CRYBG3 CSDE1 CSE1L CSK CSNK1A1 CSNK2A2 CSNK2B CSTB CSTF2T CSTPP1 CTBP1 CTBP2 CTDNEP1 CTIF CTNND1 CTPS1 CTPS2 CTTN CTTNBP2NL CUEDC2 CUL1 CUL2 CUL3 CUL4A CUL4B CUL5 CYB5R4 CYBA CYBC1 CYFIP1 CYFIP2 CYLD DAB2 DARS1 DARS2 DBNL DBT DCAF13 DCD DCLK1 DCP1A DCP1B DCP2 DCTN1 DCTN2 DCTN4 DDB1 DDHD2 DDOST DDX1 DDX10 DDX17 DDX18 DDX20 DDX21 DDX24 DDX27 DDX31 DDX39A DDX42 DDX46 DDX47 DDX49 DDX5 DDX50 DDX52 DDX54 DDX55 DDX56 DDX6 DEK DENND4A DENND4C DEPDC1B DERL1 DHCR24 DHCR7 DHFR DHPS DHRS7B DHX15 DHX16 DHX29 DHX30 DHX34 DHX36 DHX37 DHX38 DHX40 DHX57 DHX9 DIABLO DIAPH1 DIAPH3 DICER1 DIMT1 DIP2A DIS3 DKC1 DLAT DLD DLG1 DLG5 DLGAP5 DNAAF2 DNAAF5 DNAJA1 DNAJA2 DNAJA3 DNAJB1 DNAJB6 DNAJC10 DNAJC11 DNAJC13 DNAJC7 DNM1L DNM2 DNMT1 DOCK11 DOCK4 DOCK7 DOP1B DPCD DPH1 DPM1 DPYSL2 DPYSL3 DPYSL4 DPYSL5 DRG1 DRG2 DROSHA DSG1 DSG2 DSP DST DSTN DTL DTYMK DUT DVL2 DVL3 DYM DYNC1H1 DYNC1I2 DYNC1LI1 DYNC2H1 DZIP3 E2F4 E2F5 EARS2 ECD ECH1 ECHDC1 ECI2 ECPAS EDC3 EDC4 EDF1 EDRF1 EEF1B2 EEF1D EEF1E1 EEF1G EEF2 EEF2K EEFSEC EFHD1 EFHD2 EFTUD2 EGLN1 EHBP1 EHD4 EIF2A EIF2AK2 EIF2AK4 EIF2B1 EIF2B2 EIF2B3 EIF2B4 EIF2B5 EIF2S1 EIF2S2 EIF3A EIF3B EIF3C EIF3D EIF3E EIF3F EIF3G EIF3H EIF3I EIF3J EIF3K EIF3L EIF3M EIF4A1 EIF4A2 EIF4A3 EIF4B EIF4E EIF4E2 EIF4ENIF1 EIF4G1 EIF4G2 EIF4G3 EIF4H EIF5 EIF5A EIF5B ELAC2 ELAVL1 ELMO2 ELOB ELOC ELP1 ELP3 ELP4 ELP5 ELP6 EMC1 EMC3 EMD EML4 ENAH ENO1 ENSA ENTR1 EPB41 EPB41L2 EPB41L3 EPHA2 EPM2AIP1 EPPK1 EPRS1 EPS15 EPS15L1 EPS8 ERAL1 ERAP1 ERBIN ERC1 ERCC6L ERGIC2 ERLIN1 ERLIN2 ESPL1 ESRRA ESRRB ESYT1 ESYT2 ETF1 ETFA ETFB EXOC2 EXOC3 EXOC4 EXOC5 EXOC6 EXOSC10 EXOSC2 EXOSC4 EZR FAAP20 FABP5 FADS1 FADS2 FAF2 FAM107B FAM111B FAM114A2 FAM120A FAM135A FAM193A FAM193B FAM91A1 FANCD2 FANCI FAR1 FARP1 FARP2 FARSA FARSB FASN FASTKD2 FASTKD4 FASTKD5 FBL FBRS FBRSL1 FBXO42 FBXO5 FBXO7 FBXO9 FEN1 FERMT2 FHL2 FHL3 FHOD1 FIBP FKBP3 FKBP4 FLAD1 FLII FLNA FLNB FLOT1 FLOT2 FMR1 FN3KRP FNDC3A FNIP1 FOCAD FRG1 FSCN1 FTSJ3 FUBP3 FUS FXR1 FXR2 FYTTD1 G3BP1 G3BP2 G6PD GAB1 GAK GALK1 GANAB GAPDH GAPVD1 GARRE1 GART GATAD2A GATD3 GBF1 GCLM GCN1 GEMIN4 GEMIN5 GEN1 GFM1 GFM2 GFPT1 GGA2 GGA3 GIGYF1 GIGYF2 GIPC1 GIT1 GIT2 GKAP1 GLE1 GLMN GLO1 GLRX3 GLS GLYR1 GMDS GMPPA GMPS GNAS GNE GNL1 GNL2 GNL3 GOLGA5 GOPC GPATCH1 GPATCH2 GPBP1 GPHN GPI GPN1 GPRASP2 GPRIN1 GPX1 GRAMD1A GRIP1 GRK2 GRSF1 GRWD1 GSK3A GSK3B GSR GSTCD GSTK1 GSTO1 GTF2E1 GTF2F2 GTF2H4 GTF2I GTF3C1 GTF3C3 GTF3C4 GTF3C5 GTPBP1 GTPBP4 GTPBP6 GYS1 H1-0 H1-10 H1-4 H3C15 H4C1 HACD3 HACL2 HADHB HARS1 HAT1 HAUS2 HAUS3 HAUS4 HAUS5 HAUS6 HAUS8 HAX1 HBS1L HCFC1 HDAC1 HDAC2 HDAC5 HDAC6 HDDC2 HDHD5 HDLBP HEATR1 HEATR3 HEATR5B HEATR6 HECA HECTD1 HELLS HELZ HERC5 HGS HINT1 HK1 HK2 HLCS HLTF HM13 HNRNPA0 HNRNPA2B1 HNRNPA3 HNRNPAB HNRNPD HNRNPF HNRNPH1 HNRNPH2 HNRNPH3 HNRNPK HNRNPL HNRNPLL HNRNPM HNRNPR HNRNPU HNRNPUL2 HOOK1 HP1BP3 HPF1 HPRT1 HRNR HSD17B10 HSD17B12 HSD17B4 HSDL1 HSDL2 HSP90AA1 HSP90AB1 HSP90B1 HSPA1A HSPA2 HSPA4 HSPA4L HSPA5 HSPA8 HSPA9 HSPB1 HSPD1 HSPE1 HSPH1 HUS1 HUWE1 HYOU1 IARS1 IARS2 IBTK ICE2 IDH1 IDH3B IDI1 IFIT5 IFT140 IFT27 IFT57 IFT74 IFT81 IGBP1 IGF2BP1 IGF2BP2 IGF2BP3 IGHMBP2 IK IKBKG ILF2 ILF3 ILKAP IMMT IMPDH2 INA INF2 INPP5F INPPL1 INTS11 INTS12 INTS4 INTS7 IPMK IPO11 IPO4 IPO5 IPO7 IPO8 IPO9 IQCB1 IQGAP1 IQGAP2 IQSEC1 IRAK1 IRS2 IRS4 ISOC2 ISYNA1 ITCH ITPA ITPK1 ITPR2 ITPR3 ITSN1 ITSN2 JAGN1 JMJD1C JMY JPH1 JPT1 JUP KANK2 KARS1 KATNA1 KBTBD7 KCTD12 KCTD3 KDELR2 KDM1A KDM2A KEAP1 KHDRBS1 KHSRP KIAA1191 KIAA1671 KIDINS220 KIF11 KIF13B KIF14 KIF15 KIF1A KIF1C KIF22 KIF23 KIF2A KIF2C KIF3A KIF4A KIF5B KIF5C KIF7 KIFAP3 KIFBP KIZ KLC1 KLC2 KLHL15 KNL1 KNTC1 KPNA1 KPNA2 KPNA3 KPNB1 KRI1 KRT1 KRT10 KRT14 KRT16 KRT17 KRT18 KRT19 KRT2 KRT5 KRT6C KRT77 KRT78 KRT8 KRT80 KRT9 KTN1 LARP1 LARP1B LARP4 LARP4B LARS1 LARS2 LAS1L LASP1 LBR LCLAT1 LCP1 LDHA LDHB LENG8 LGALS3BP LGALS7 LIAT1 LIG3 LIMA1 LIMCH1 LIMD1 LLGL1 LMCD1 LMF2 LMNA LMNB1 LMNB2 LONP1 LPCAT1 LPCAT3 LPGAT1 LPP LRBA LRPPRC LRRC40 LRRC41 LRRC49 LRRC59 LRRFIP1 LRWD1 LSG1 LSM12 LSM14A LSM8 LTN1 LTV1 LUC7L3 LUZP1 LYPLAL1 LZIC LZTS2 MACF1 MACO1 MACROH2A1 MACROH2A2 MAD2L1 MAD2L2 MAGED1 MAGED2 MAGT1 MAK16 MALT1 MAP1B MAP2K1 MAP2K2 MAP2K3 MAP2K4 MAP2K7 MAP3K20 MAP3K7 MAP4 MAP4K4 MAP4K5 MAP7D2 MAP7D3 MAPRE1 MAPRE2 MAPT MARF1 MARK2 MARK3 MAST4 MAT2A MATR3 MAVS MB21D2 MBOAT2 MCCC1 MCCC2 MCM2 MCM3 MCM4 MCM5 MCM6 MCM7 MCMBP MCRIP1 MCRIP2 MCU MCUB MDC1 MDN1 MED14 MED16 MED23 MED24 MEN1 MEPCE METTL13 MEX3A MFN2 MICALL1 MICU1 MKI67 MKRN2 MLEC MLF2 MLH1 MMS19 MOB3A MOB4 MOCS2 MOCS3 MON2 MORC2 MORC3 MOV10 MPC2 MPDU1 MPDZ MRE11 MRI1 MRPL16 MRPL37 MRPS10 MRPS2 MRPS21 MRPS27 MRPS34 MRPS5 MRTFB MRTO4 MSH2 MSH3 MSH6 MSRB3 MSTO1 MT-ND1 MTA2 MTDH MTFP1 MTHFD1 MTHFD1L MTMR1 MTMR14 MTMR2 MTMR3 MTMR6 MTMR9 MTOR MTPAP MTR MTREX MTUS1 MYBBP1A MYCBP2 MYH10 MYH9 MYL6 MYO1B MYO1C MYO1D MYO1E MYO6 MYO9A MYO9B N4BP1 NAA10 NAA15 NAA30 NAA35 NAA40 NAA50 NACA NACC1 NAE1 NAMPT NANP NAP1L1 NAP1L4 NARS1 NASP NAT10 NAV1 NBEA NBN NBR1 NCAPD2 NCAPD3 NCAPG NCAPG2 NCAPH NCCRP1 NCDN NCK1 NCKAP1 NCLN NCOA6 NCOA7 NDC80 NDRG1 NDRG3 NDUFA10 NDUFA13 NDUFA5 NDUFA9 NDUFS1 NDUFS2 NDUFS3 NDUFV1 NEBL NECAP2 NEDD1 NEDD8 NEK1 NEK4 NEK7 NEK9 NELFB NELFCD NEMF NEMP1 NF1 NFX1 NHERF1 NHLRC2 NIP7 NIPBL NKRF NMD3 NME3 NME7 NMT1 NOC2L NOC3L NOL10 NOL11 NOL9 NOLC1 NOM1 NONO NOP2 NOP56 NOP58 NOPCHAP1 NPEPPS NPLOC4 NPM1 NR3C1 NRBF2 NRBP1 NRDC NSA2 NSDHL NSF NSFL1C NSUN2 NT5C2 NT5DC2 NTPCR NUB1 NUBP2 NUCLEOLIN NUDC NUDCD3 NUDT19 NUDT21 NUDT5 NUFIP2 NUMA1 NUMB NUMBL NUP107 NUP133 NUP153 NUP155 NUP160 NUP188 NUP205 NUP214 NUP42 NUP54 NUP62 NUP85 NUP88 NUP93 NUP98 NXF1 OCRL ODF2L OFD1 OGA OGT OPA1 OPTN ORC2 ORC3 ORC4 ORC5 ORMDL1 OSBPL11 OSBPL8 OSBPL9 OTUB1 OTUD3 OTUD4 OXA1L OXSR1 P4HB PA2G4 PABPC1 PABPC4 PACS1 PACSIN2 PAF1 PAICS PAK2 PAK4 PALD1 PALLD PALM2AKAP2 PAN2 PAN3 PANK4 PAPOLA PARD3 PARG PARK7 PARL PARN PARP1 PARP12 PARVA PASK PATL1 PATZ1 PAXIP1 PC PCBP1 PCBP2 PCCA PCCB PCID2 PCM1 PCMT1 PCNA PCNP PCNT PDAP1 PDCD11 PDCD2L PDCD4 PDCD5 PDCD6 PDCD6IP PDCL PDHA1 PDHB PDIA3 PDIA4 PDIA6 PDK1 PDK3 PDLIM1 PDLIM3 PDLIM5 PDLIM7 PDS5B PDXP PDZD8 PEA15 PEAK1 PEF1 PELO PES1 PEX14 PEX3 PEX5 PFAS PFDN2 PFDN5 PFDN6 PFKL PFKM PFKP PFN1 PGAM5 PGD PGK1 PGM2L1 PGM3 PGRMC2 PHACTR4 PHAF1 PHAX PHB1 PHB2 PHF3 PHF6 PHF8 PHGDH PHKA1 PHKA2 PHKB PI4KA PI4KB PICALM PIGK PIGS PIGT PIGU PIH1D1 PIK3C2A PIK3C2B PIK3C3 PIK3R4 PIKFYVE PIP4K2A PIP4K2B PIP4K2C PJA2 PKM PKN1 PKN2 PKN3 PKP2 PKP4 PLD3 PLEC PLEKHA1 PLEKHA5 PLIN3 PLK1 PLOD1 PLPBP PLPP6 PLS1 PLS3 PMS1 PNN PNO1 PNP POC5 POGZ POLA1 POLA2 POLD1 POLD3 POLDIP2 POLE POLH POLR2A POLR2B POLR2C POLR2E POLR2H POLR3A POLR3B POLRMT PON2 POP7 PPA1 PPAN PPAT PPFIA1 PPHLN1 PPIA PPIB PPM1F PPM1G PPME1 PPP1CA PPP1CB PPP1R10 PPP1R12A PPP1R37 PPP2R1A PPP2R2A PPP2R5D PPP6C PPP6R1 PPP6R2 PPP6R3 PRDX1 PRDX2 PRDX3 PRDX4 PRDX6 PRIM1 PRIM2 PRKAA1 PRKACB PRKAG1 PRKAR2B PRKCB PRKCI PRKDC PRKRA PRMT1 PRMT3 PRMT5 PRMT7 PRORP PRP4K PRPF19 PRPF31 PRPF38B PRPF4 PRPF6 PRPF8 PRPS2 PRPSAP2 PRRC2A PRRC2B PRRC2C PRUNE1 PSMA3 PSMA4 PSMA5 PSMA6 PSMB2 PSMB5 PSMC1 PSMC2 PSMC3 PSMC4 PSMC5 PSMC6 PSMD1 PSMD11 PSMD12 PSMD13 PSMD14 PSMD2 PSMD3 PSMD4 PSMD6 PSMD7 PSMD8 PSME3 PSPC1 PSTPIP2 PTBP1 PTBP3 PTDSS1 PTGR3 PTK2 PTMA PTPN1 PTPN11 PTPN12 PTPN13 PTPN14 PTPN23 PUF60 PUM1 PUM3 PURA PURB PUS1 PWP2 PXN PYCR2 PYCR3 PYGB PYGL PYM1 QNG1 QTRT2 R3HCC1L RAB11FIP1 RAB11FIP5 RAB12 RAB13 RAB14 RAB18 RAB1A RAB21 RAB38 RAB3B RAB3GAP1 RAB3GAP2 RAB5B RAB5C RAB6A RABEP1 RABGAP1 RABGAP1L RABGGTB RABL6 RACK1 RAD21 RAD50 RADX RAE1 RAF1 RAI14 RALBP1 RALY RAN RANBP1 RANBP2 RANBP3 RANGAP1 RAPGEF6 RAPH1 RARS1 RARS2 RASSF5 RASSF8 RB1 RBM10 RBM12B RBM14 RBM15 RBM26 RBM27 RBM28 RBM39 RBMX RC3H1 RC3H2 RCC2 RDH10 RDX RELA RELCH REPS1 RER1 RFC1 RFC2 RFC3 RFC4 RFC5 RFTN1 RHEB RHOT1 RHOT2 RIC8A RICTOR RIF1 RING1 RIOK1 RIOK2 RIOK3 RIPK1 RIPK2 RMP64 RNASEH2A RNF10 RNF123 RNF213 RNF214 RNGTT RO60 RPA1 RPAP1 RPAP3 RPF1 RPGRIP1L RPL10 RPL10A RPL11 RPL12 RPL13 RPL13A RPL14 RPL15 RPL17 RPL18 RPL18A RPL19 RPL21 RPL23 RPL23A RPL24 RPL26 RPL27 RPL27A RPL28 RPL3 RPL30 RPL31 RPL32 RPL34 RPL35 RPL35A RPL36 RPL36A RPL37A RPL38 RPL4 RPL5 RPL6 RPL7 RPL7A RPL7L1 RPL8 RPL9 RPLP2 RPN1 RPN2 RPP25L RPP30 RPRD1B RPS11 RPS12 RPS13 RPS14 RPS15 RPS15A RPS16 RPS18 RPS19 RPS2 RPS20 RPS21 RPS23 RPS24 RPS25 RPS27 RPS3 RPS3A RPS4X RPS6 RPS6KA3 RPS6KB1 RPS7 RPS8 RPS9 RPSA RPTOR RPUSD3 RRBP1 RRM1 RRM2 RRP12 RRP7A RRS1 RSL1D1 RTCA RTCB RTN1 RTN4 RTRAF RUFY1 RUVBL1 RUVBL2 S100A7 S100A9 SAE1 SAMHD1 SAMM50 SAP18 SAR1A SASS6 SBDS SBNO1 SCAMP3 SCAPER SCFD1 SCIN SCML2 SCRIB SCYL2 SCYL3 SDCBP SEC11A SEC16A SEC22B SEC23A SEC23B SEC23IP SEC24A SEC24B SEC24C SEC61A1 SEC63 SECISBP2 SENP3 SERBP1 SERPINB3 SERPINB4 SERPINH1 SESN3 SET SETD2 SETDB1 SF1 SF3A1 SF3A2 SF3A3 SF3B1 SF3B2 SF3B3 SF3B5 SFN SFPQ SFXN1 SFXN2 SFXN3 SFXN4 SGK3 SH3D19 SH3GL1 SH3GLB2 SH3PXD2B SHC1 SHCBP1 SHMT1 SHMT2 SHPK SHTN1 SIN3A SIN3B SIPA1L1 SIPA1L2 SIPA1L3 SKA1 SKA2 SKA3 SKIC2 SKIC3 SKIC8 SKP1 SKP2 SLAIN1 SLAIN2 SLC16A1 SLC1A5 SLC25A1 SLC25A10 SLC25A11 SLC25A12 SLC25A13 SLC25A15 SLC25A17 SLC25A19 SLC25A20 SLC25A21 SLC25A3 SLC25A33 SLC25A4 SLC25A5 SLC25A6 SLC27A4 SLC2A1 SLC33A1 SLC35B2 SLC35E1 SLC37A4 SLC3A2 SLC7A5 SLFN11 SLK SMAP1 SMAP2 SMARCA5 SMARCAD1 SMARCD2 SMC1A SMC2 SMC3 SMC4 SMC5 SMC6 SMCHD1 SMCR8 SMG1 SMG5 SMG7 SMG8 SMG9 SMPD4 SNAP23 SNAP29 SND1 SNRNP200 SNRNP70 SNRPA1 SNRPB2 SNRPD1 SNRPD2 SNRPE SNRPF SNTB2 SNU13 SNW1 SNX1 SNX17 SNX2 SNX4 SNX5 SNX6 SNX9 SON SORBS1 SPAG5 SPAG9 SPART SPATA2 SPATS2 SPATS2L SPC24 SPDL1 SPEN SPNS1 SPTAN1 SPTLC1 SQSTM1 SRBD1 SREK1 SRGAP2 SRM SRP14 SRP54 SRP68 SRP72 SRP9 SRPK1 SRPK2 SRPRA SRPRB SRRM1 SRRM2 SRRT SRSF10 SRSF11 SRSF7 SSB SSR4 SSRP1 SSX2IP STAM STAM2 STAMBP STAT1 STAT2 STAT3 STAU1 STAU2 STEEP1 STIP1 STK24 STK3 STK38 STK38L STK39 STK4 STMN1 STOML2 STRAP STRIP1 STRN4 STT3A STT3B STUB1 STXBP3 STXBP4 SUCLA2 SUCLG1 SUGP2 SUGT1 SUMO1 SUMO2 SUN1 SUPT16H SUPT5H SURF4 SVIL SWAP70 SYAP1 SYDE1 SYNCRIP SYNJ1 SYNJ2 SYNRG TAB1 TAB2 TACC1 TACC2 TACC3 TAF2 TAF4 TAF7 TAGLN2 TAMM41 TANC1 TANGO6 TARBP1 TARDBP TARS1 TARS2 TASOR TBC1D10B TBC1D15 TBC1D22B TBC1D2B TBC1D4 TBC1D5 TBC1D8 TBCB TBCD TBCE TBK1 TBL3 TBPL1 TCAF1 TCERG1 TCHP TCOF1 TCP1 TDRD3 TECR TELO2 TENT4B TES TEX10 TEX9 TFB1M TFB2M TFCP2 TFDP1 TFIP11 TFRC THADA THOC2 THOC3 THOC7 THRAP3 THUMPD3 TIGAR TIMM21 TIMM29 TIMM44 TIMM50 TIPRL TJP1 TJP2 TK1 TKT TLCD1 TLN1 TM9SF3 TMED10 TMEM126A TMEM131 TMEM209 TMEM263 TMEM33 TMOD3 TMPO TMTC3 TNIK TNIP1 TNKS TNPO1 TNPO3 TNRC6A TNRC6B TOE1 TOMM22 TOMM40 TOP1 TOP2A TOP2B TOP3B TOR1AIP1 TOX4 TP53 TP53BP2 TPD52 TPD52L2 TPGS1 TPI1 TPM3 TPR TRA2A TRAF7 TRAM1 TRAP1 TRIM25 TRIM26 TRIM28 TRIM56 TRIM9 TRIO TRIP12 TRIP13 TRIP4 TRIP6 TRMT10C TRMT11 TRMT112 TRMT1L TRMT5 TRMU TRNT1 TRRAP TRUB1 TSC2 TSEN34 TSFM TSLIG3A TSLIG3B TSN TSNAX TSR1 TTC27 TTC28 TTF2 TTK TUBB TUBB2A TUBB3 TUBB4A TUBB4B TUBB6 TUBGCP2 TUBGCP3 TUBGCP4 TUBGCP6 TUFM TUT4 TUT7 TWF1 TWF2 TXLNA TXLNG TXN TXNDC12 TXNDC5 TXNDC9 TXNL1 TYMS U2SURP UBA1 UBA2 UBAC2 UBAP2 UBAP2L UBE2I UBE2L3 UBE2M UBE2O UBE2S UBE3C UBFD1 UBLCP1 UBR4 UBR5 UBXN1 UCKL1 UFD1 UFL1 UGDH UHRF1 ULK3 UNC45A UNK UPF1 UPF2 UQCRC1 UQCRC2 UQCRQ URB2 URGCP USO1 USP10 USP14 USP15 USP16 USP24 USP36 USP47 USP5 USP7 USP8 UTP18 UTP20 UTP25 UTP4 UTP6 UTRN VAPB VARS1 VBP1 VCL VCP VCPIP1 VDAC1 VDAC2 VDAC3 VIM VIPAS39 VPS13A VPS13C VPS16 VPS25 VPS33A VPS33B VPS35 VPS35L VPS45 VPS4B VPS50 VPS51 VPS52 VPS53 VRK1 VRK2 VRK3 VWA8 WAPL WARS1 WASF2 WASHC4 WASHC5 WASL WDR11 WDR18 WDR3 WDR36 WDR37 WDR41 WDR43 WDR44 WDR45 WDR59 WDR6 WDR62 WDR75 WDR82 WDR83 WIPI2 WNK1 WRAP73 WRNIP1 WWOX WWP2 XAB2 XIAP XPO1 XPO5 XPO7 XPOT XRCC5 XRCC6 XRN1 XRN2 YARS1 YARS2 YEATS2 YEATS4 YIF1A YJU2 YKT6 YLPM1 YME1L1 YTHDC1 YTHDC2 YTHDF1 YTHDF2 YTHDF3 YWHAB YWHAE YWHAG YWHAH YWHAZ ZBTB33 ZC3H15 ZC3H7A ZC3H7B ZC3HAV1 ZC3HC1 ZCCHC3 ZDBF2 ZFP36L2 ZFR ZFYVE1 ZFYVE16 ZFYVE9 ZMYM1 ZMYM4 ZNF146 ZNF277 ZNF326 ZNF451 ZNF512 ZNF598 ZNF622 ZWILCH ZYG11B ZYX

Column: 41467_2022_30322_MOESM13_ESM.xlsx-Fig_S4g-protein
Genes (757): ABCB7 ABCD3 ABCF1 ABCF3 ABR ACLY ACOT1 ACTBL2 ACTN4 ADAR ADD1 ADD3 ADNP AFDN AGFG1 AGO2 AGTPBP1 AHNAK AHSA1 AIFM1 AIMP2 AKT2 ALDH1A2 ALDH3A2 ALG1 ALG13 ALMS1 ANAPC1 ANK2 ANKFY1 ANKHD1 ANKRD17 ANKRD28 ANKRD52 ANKS1A ANXA2 AP2A1 AP2B1 AP3B1 AP3D1 AP3S1 APBB1 ARF4 ARFGAP1 ARHGAP35 ARL1 ARPIN ASCC1 ASCC3 ASNS ASS1 ATG2B ATP1A1 ATP1B3 ATP2A2 ATP2B1 ATP5F1C ATP5MF ATP6V1H ATXN10 ATXN2 ATXN2L BAG3 BAZ1B BCLAF1 BCR BRAP BUB1B BZW1 C1QBP C1orf198 CACYBP CALD1 CAMSAP1 CAND1 CAP1 CAPN1 CAPRIN1 CAPZA1 CAPZA2 CAPZA3 CAPZB CC2D1A CCDC124 CCDC25 CCDC43 CCDC50 CCDC85C CCDC88A CCNB2 CCT2 CCT7 CCT8 CD2AP CDC123 CDC16 CDC23 CDC42BPA CDC45 CDIPT CDK2 CDV3 CEP170 CEP192 CEP55 CHAMP1 CHD4 CHMP2B CHUK CIAPIN1 CIP2A CKAP2 CKAP5 CLINT1 CLMN CLN6 CLTC CLUH CNN3 CNOT1 CNOT10 CNOT11 CNOT3 COG7 COIL COMMD8 COPB1 COPG1 COPG2 COQ6 COQ8A CORO1B CORO1C CPSF3 CPVL CRK CRKL CSDE1 CSE1L CSNK2B CSTF2T CSTPP1 CTBP2 CTPS1 CTTN CUL4A CYFIP1 CYLD DARS2 DBN1 DBNL DCP1A DCP1B DCTN1 DDX1 DDX18 DDX19A DDX20 DDX21 DDX46 DDX5 DDX6 DENND4C DEPDC1B DHX29 DHX30 DHX57 DIABLO DICER1 DIMT1 DIS3 DLD DLGAP5 DNAJA2 DNAJB1 DNAJC11 DNM1L DOCK7 DPM1 DPYSL2 DPYSL3 DPYSL4 DPYSL5 DRG1 DSG2 DSP DST DVL1 DVL2 DVL3 DYNC1H1 EBP ECD EDC4 EEF1A1 EEF1B2 EEF1D EEF2 EEF2K EFHD1 EFHD2 EFTUD2 EIF2A EIF2S1 EIF3A EIF3B EIF3C EIF3D EIF3G EIF3I EIF4A1 EIF4A3 EIF4B EIF4E EIF4E2 EIF4ENIF1 EIF4G1 EIF4G2 EIF4G3 EIF5 EIF5A EIF5B ELOB ELOC ELP4 ELP5 ELP6 EMD ENAH EPB41 EPB41L2 EPB41L3 EPRS1 EPS15 EPS15L1 ERBIN ERC1 ERCC6L ERLIN2 ESYT1 ESYT2 EXOC4 EZR FAM135A FAM91A1 FANCI FAR1 FASN FASTKD5 FAU FERMT2 FHL3 FKRP FLNA FLNB FMR1 FUBP3 FXR1 FXR2 G3BP1 G3BP2 GAPVD1 GCN1 GEMIN5 GFPT1 GIGYF2 GLMN GLUD1 GNAS GPATCH1 GPN1 GRWD1 GSK3A GTPBP1 GTPBP4 H1-2 HACD3 HAUS6 HBS1L HCFC1 HDAC6 HDDC2 HDLBP HEATR1 HELZ HERC5 HINT1 HNRNPK HRNR HSD17B10 HSD17B12 HSPA1A HSPA4 HSPA4L HSPA5 HSPA6 HSPA8 HSPA9 HSPD1 HSPH1 HYOU1 IARS2 IBTK IFIT5 IGF2BP1 IGF2BP2 IGF2BP3 INPP5F IPO11 IPO7 IRAK1 IRS4 JPT1 KANK2 KDELR2 KEAP1 KIF11 KIF14 KIF1A KIF5B KIFBP KLC1 KLC2 KNL1 KNTC1 KPNB1 KRT1 KRT10 KRT14 KRT16 KRT19 KRT2 KRT5 KRT6C KRT9 KTN1 LARP1 LARP1B LARP4 LARP4B LARS1 LBR LCP1 LDHB LIMA1 LIMCH1 LIMD1 LMNB1 LRBA LRRC40 LRRC49 LRRFIP1 LSG1 LSM12 LSM14A LTN1 LTV1 LUZP1 LYPLA2 MAGED2 MAP1B MAP2K1 MAP2K2 MAP2K3 MAP4 MAP4K5 MAP7D3 MAPRE1 MAPRE2 MARK2 MCM3 MCM4 MCM6 MCRIP1 MCU METTL13 MIF MKI67 MLF2 MON2 MPDU1 MRE11 MRI1 MRTFB MSH2 MSH3 MTDH MTMR1 MTMR6 MTPAP MTR MTREX MYBBP1A MYH9 MYL6 MYO1B MYO1C MYO1D MYO6 N4BP1 NAA15 NACA NAE1 NAP1L1 NAP1L4 NASP NAT10 NCAPG NCAPH NCK1 NCLN NEK9 NGEF NHLRC2 NME2 NME7 NMT1 NOC3L NOP56 NPLOC4 NRBF2 NUBP2 NUCLEOLIN NUDC NUDT5 NUFIP2 NUMBL NUP107 NUP133 NUP188 NUP205 NUP214 NUP62 NUP85 NUP88 NUP93 NXF1 OBSL1 OCRL ODF2 OSBPL8 OXSR1 PA2G4 PABPC1 PABPC4 PAICS PAK2 PAK4 PALD1 PANK4 PAPOLA PARG PASK PATL1 PCBP2 PCM1 PCMT1 PCNA PCNP PDAP1 PDCD11 PDCD5 PDCD6 PDLIM1 PDLIM3 PDLIM5 PEX14 PFAS PFDN2 PFKP PGAM1 PGAM5 PHB1 PHGDH PICALM PIH1D1 PIP4K2B PIP4K2C PKN2 PLEKHA1 PLIN3 PLK1 PLS3 POLA1 POLD1 POLR2B POP7 PPM1F PPME1 PPP1CA PPP1CC PPP2R5E PPP6C PPP6R1 PPP6R2 PPP6R3 PRDX6 PRIM1 PRKAG1 PRKDC PRMT1 PRMT7 PRPF31 PRPF8 PRPS2 PRRC2A PRRC2C PRUNE1 PSMC1 PSMC2 PSMC4 PSMC5 PSMD11 PSMD12 PSMD2 PSMD3 PSMD4 PSMD8 PTPN11 PTPN13 PTPN14 PUM1 PXN PYGB PYM1 RAB14 RAB3GAP2 RAB5A RABL6 RAI14 RANBP1 RANBP2 RANBP3 RANGAP1 RAPGEF6 RBBP7 RBFOX2 RBM15 RELA RHOT2 RNASEH2C RPAP3 RPL14 RPL19 RPL22 RPL29 RPL31 RPL36 RPL38 RPL5 RPL9 RPLP1 RPLP2 RPN1 RPP25L RPS10 RPS12 RPS13 RPS15 RPS15A RPS2 RPS20 RPS27 RPS27L RPS28 RPS3 RPS3A RPS6 RPS6KA3 RPS7 RPSA RRM2 RRP7A RTTN RUVBL1 RUVBL2 SAE1 SCML2 SCRIB SDCBP SEC16A SEC23IP SEC24A SEC61A1 SEC63 SENP3 SERBP1 SERPINH1 SETDB1 SF3B3 SFXN3 SH3GL1 SH3GLB2 SHTN1 SIPA1L3 SKA3 SKIC3 SLC16A1 SLC1A5 SLC25A1 SLC25A11 SLC25A4 SLC25A6 SLK SMAP1 SMARCA5 SMC1A SMC2 SMC4 SMG7 SMG9 SMPD4 SNAP29 SND1 SNRNP200 SNRPA1 SNRPB SNRPD3 SNRPE SNX1 SNX2 SPAG9 SPART SPATS2 SPC24 SPTBN5 SRP54 SRP68 SRPRA SRPRB SSR4 STAT1 STAT3 STAU1 STAU2 STEEP1 STK38 STK4 STMN1 STMN2 STOML2 STRAP SUGT1 SURF4 SYAP1 SYNCRIP SYNJ1 TAF7 TAGLN2 TARDBP TARS1 TBC1D15 TBCB TBK1 TCHP TDRD3 TELO2 TES TFEC THOC2 THUMPD3 TIMM23 TIMM44 TIMM50 TIPRL TJP1 TJP2 TKT TLN1 TM9SF3 TMEM263 TMPO TNIK TNIP1 TNRC6A TNRC6B TOMM22 TOMM40 TOP3B TP53BP2 TPD52L2 TPR TRAP1 TRIM25 TRIM9 TRIP13 TRMT10C TRMT112 TRMT1L TRMT5 TSNAX TTC28 TTF2 TTK TUBB2A TWF1 TXNDC9 TXNL1 UBA2 UBA52 UBAP2 UBAP2L UBE2M UBE2O UBE3C UBR4 UFL1 UNC45A UNK UPF1 UQCR10 USP10 USP14 USP15 USP16 USP24 USP34 USP9X UTRN VCL VCPIP1 VDAC1 VDAC2 VPS33B VPS51 WARS1 WASHC2A WASHC5 WDR11 WDR44 WDR45 WDR62 WDR83 WIPI2 WNK1 WWOX XIAP XPNPEP2 XPO1 XPOT XRN1 YARS1 YARS2 YTHDC2 YTHDF1 YTHDF2 YTHDF3 YWHAE ZBTB33 ZC3H15 ZC3H7A ZC3HAV1 ZNF146 ZNF185 ZNF598 ZNF608 ZYX

Column: 41467_2022_30322_MOESM13_ESM.xlsx-Fig_S4h-gene
Genes (419): ABCB7 ABCF3 ABLIM1 ACACA ACACB ACOT1 ACTA1 ACTB AFDN AGO2 AGTPBP1 AHNAK ALB ALDH18A1 ALDH1A2 ANKHD1 ANKRD17 ANKRD28 ANKRD44 ANKRD52 ANKS1A AP2M1 AP3B1 ARF4 ARFGAP1 ARL1 ARPIN ASCC1 ASCC3 ASXL1 ATG2B ATP1A1 ATP5F1A ATP6V1H ATXN2 ATXN2L AZGP1 B2M BCCIP BCR BPIFA1 BPIFB1 BRAP C1QBP C1orf198 CALD1 CAPRIN1 CAPZA1 CAPZB CC2D1A CCDC124 CCDC25 CCDC43 CCDC85C CCT2 CCT3 CCT4 CCT5 CCT6A CCT7 CCT8 CD2AP CDC37 CDK3 CDV3 CEP170 CHMP2B CIAPIN1 CIP2A CKAP5 CKB CLINT1 CLUH CNN3 CNOT1 CNOT11 CNOT2 COIL COMMD8 COPG2 CORO1B CORO1C CPSF3 CPVL CRK CRKL CSDE1 CSTPP1 CTPS1 CTTN CUL4A DBNL DDX1 DDX21 DDX3X DDX6 DHX29 DHX9 DIABLO DLGAP5 DMBT1 DNAJB1 DNAJC11 DPYSL2 DPYSL3 DPYSL4 DPYSL5 DRG1 DVL1 DVL2 DVL3 ECD EDC4 EEF1A1 EEF1B2 EEF1D EEF2 EFHD1 EFHD2 EFTUD2 EGLN1 EIF2A EIF3A EIF3B EIF3C EIF3I EIF4A1 EIF4A3 EIF4B EIF4E EIF4E2 EIF4ENIF1 EIF4G1 EIF4G2 EIF4G3 EIF4H EIF5 EIF5A ENO1 EPB41 EPB41L3 EPS15L1 ERBIN ERC2 ESYT1 EXOC4 FAM120A FASN FBXO42 FLNA FLNB FMR1 FUBP3 FXR1 FXR2 G3BP1 G3BP2 GAPVD1 GCN1 GEMIN5 GIGYF2 GPATCH1 GRB2 GTPBP1 H1-2 H2AC19 H2BC18 H4C15 HAUS6 HBS1L HDLBP HNRNPK HNRNPM HNRNPU HSP90AA1 HSP90AB1 HSPA1A HSPA4 HSPA5 HSPA6 HSPA8 HSPA9 HSPD1 HSPH1 IBTK IFIT5 IGF2BP1 IGF2BP2 IGF2BP3 IGLL5 INPP5F IRAK1 IRS4 JCHAIN JPT1 KEAP1 KIF1B KIF5B KIFBP KPNA2 KPNB1 KRT1 KRT10 KRT13 KRT14 KRT6A KRT8 KRT9 LAMC1 LARP1 LARP1B LARP4 LARP4B LCP1 LDHB LSM12 LSM14A LTF LUZP1 LYZ MACO1 MAP1B MAP4 MAP4K4 MAP4K5 MAPRE1 MAPRE2 MCCC1 MCCC2 MCM7 MLF2 MRE11 MRTFB MTDH MTR MYH9 MYL12B MYL6 MYO6 NACA NAP1L1 NAP1L4 NASP NCAPH NEDD1 NME2 NME7 NMT1 NONO NPM1 NUDC NUDT5 NUFIP2 NUP214 OCRL PA2G4 PABPC1 PABPC4 PAICS PASK PAWR PC PCBP1 PCBP2 PCCA PCCB PCM1 PDAP1 PDCD5 PDLIM1 PDLIM5 PFDN5 PGAM1 PGAM5 PHB2 PICALM PIGR PIH1D1 PKM PLK1 POP7 PPP1CA PPP6C PPP6R1 PPP6R3 PRDX1 PRKDC PRMT7 PRPF8 PRRC2A PRRC2B PRRC2C PRUNE1 PSMC2 PSMD11 PTPN11 PUM1 PYGB PYM1 RACK1 RAN RANBP2 RANBP3 RANGAP1 RNF214 RPAP3 RPL15 RPL3 RPL5 RPL6 RPL7A RPL9 RPS10 RPS14 RPS16 RPS2 RPS23 RPS27 RPS3 RPS3A RPS4X RPS6 RPS7 RPS8 RPS9 RRBP1 RRM2 RUVBL1 RUVBL2 S100A8 S100A9 SERBP1 SH3GLB2 SIRT1 SIRT2 SLC25A5 SLK SMAP1 SMG7 SNAP29 SND1 SNRPE SNX1 SNX4 SPART SPATS2 SRP54 SRP68 STAT1 STAT3 STAU1 STK38 STK4 STMN1 STRAP SUGT1 SYNCRIP TAB2 TAGLN2 TBC1D15 TBK1 TCHP TCP1 TDRD3 TF THUMPD3 TIPRL TJP1 TJP2 TLN1 TMPO TNRC6B TOMM22 TOP3B TPR TRAP1 TTF2 TTK TUBA1B TUBB TUBB2B TUBB4A TUBB4B TUBB6 TUFM TUT1 TXNL1 UBAP2 UBAP2L UBE2M UPF1 USP10 USP15 USP16 VCPIP1 VDAC1 VDAC2 VIM WARS1 WIPI2 WWOX XPOT XRN1 YARS1 YBX1 YEATS2 YTHDC2 YTHDF1 YTHDF2 YTHDF3 YWHAB YWHAE YWHAQ YWHAZ ZBTB33 ZC3H7A ZC3HAV1 ZG16B ZNF598

Column: 41467_2022_30322_MOESM13_ESM.xlsx-Fig_S5e-Symbol
Genes (59): ABHD12 ACSL3 ADAM10 APP ASAH1 ATP2A2 ATP6V0A1 CCDC47 CDC50A CNNM3 COCH CPD CPVL CTSC DEGS1 DOLPP1 ELOVL5 EMC1 EPHA2 EPHA7 GLG1 GXYLT1 HM13 HSD17B12 HSPA5 IGF2R ITGB1 KTN1 LAMB1 LAMC1 LAMP1 LBR LGALS3BP LGMN MIA3 NCSTN NPTN NUCB1 NUP210 POR PRCP PSAP SCPEP1 SEC62 SEC63 SERINC1 SLC16A1 SLC1A5 SPPL2A SRPRB TFRC TM9SF3 TMED10 TMEM33 TMEM41B TMEM43 UGGT1 YIPF3 ZMPSTE24
